Paper: PMC10168696 (part 1 of 2)
Source: Rummagene, which extracts columns of genes from supplementary tables. Genes are given as human symbols even where the study used another organism, and not in the table's order.

Column: elife-81370-supp6.csv--Unnamed_0
Caption: (individual mono-cultures), and co-cultured endothelial cells and SMCs all plated to confluency using scRNAseq (**Supplementary file 6**)  Single-cell RNA sequencing (scRNAseq) gene matrix of endothelial cell monolayer versus co-culture (MC vs. CC)
Genes (856): AAK1, ABCF1, ABLIM1, ABRACL, ACADVL, ACBD3, ACSM3, ACTA2, ACTB, ACTG1, ACVRL1, ADAMTS4, ADI1, ADIRF, ADISSP, ADSS2, AFG3L2, AGPAT2, AIF1L, AIMP1, AK6, AKAP12, AKAP9, AKT1S1, ALDH2, ANAPC15, ANKRD1, ANKRD11, ANP32A, ANTKMT, ANXA1, ANXA5, AP2B1, AP3S1, APH1A, APLP2, APP, AQP1, ARF1, ARF5, ARGLU1, ARHGDIA, ARL2BP, ARL5A, ARL6IP4, ARMCX6, ARPC1A, ASCC3, ATF4, ATOH8, ATOX1, ATP5F1C, ATP5F1D, ATP5F1E, ATP5IF1, ATP5ME, ATP5MF, ATP5MG, ATP5MJ, ATP5MK, BACE2, BANF1, BASP1, BCL7C, BEX3, BGN, BIRC2, BLCAP, BLOC1S1, BMP4, BMX, BNIP3, BNIP3L, BOLA2B, BRD9, BRI3, BTF3, BTG1, C14orf119, C1orf21, C22orf39, C5orf24, C8orf33, CACYBP, CALD1, CALM3, CALR, CAMTA1, CAPN2, CAPNS1, CAPZA2, CAPZB, CARD8, CAST, CAV1, CAV2, CAVIN2, CAVIN3, CBX1, CBX3, CCDC174, CCDC85B, CCDC90B, CCL14, CCL2, CCL23, CCN1, CCN2, CCNB1, CCNB2, CCNG1, CCNI, CD34, CD55, CD59, CD68, CD9, CD99, CDC20, CDC26, CDC42EP1, CDH5, CDK11B, CDK2AP2, CDKN2D, CDKN3, CEBPZ, CENPA, CENPF, CENPV, CEP170, CFAP97, CFDP1, CFL1, CHCHD10, CHCHD2, CHCHD7, CHD4, CHST1, CIRBP, CKAP4, CKS1B, CKS2, CLDN5, CLEC14A, CLPP, CLTB, CLU, CMIP, CMSS1, CMTM8, CNBP, CNN3, CNOT4, COL18A1, COL1A1, COL1A2, COMMD6, COPB1, COPS2, COPS9, COTL1, COX17, COX5A, COX5B, COX6B1, COX6C, COX7A1, COX7A2, COX7B, COX7C, COX8A, COXFA4L2, CPE, CRACR2B, CRIP2, CRYAB, CTSC, CTSL, CTSZ, CTXN1, CWF19L2, CXCL1, CXCL2, CXCL8, CXCR4, CYCS, CYP1A1, DAAM1, DAB2, DAPK3, DDA1, DDX1, DDX18, DDX21, DDX24, DDX50, DEAF1, DEK, DENND10, DENR, DGCR6L, DHX36, DHX40, DIPK2B, DIXDC1, DNAJA1, DNAJB6, DNAJC1, DNAJC8, DPM3, DPYSL2, DSTN, DTYMK, DUT, DYNC1I2, DYNC1LI1, DYNLL1, EBPL, ECE1, ECI1, EDN1, EEA1, EEF1A1, EEF1B2, EEF2, EFHD2, EFNA1, EFNB2, EGFL7, EGR1, EHD2, EIF1, EIF1B, EIF2S2, EIF3E, EIF3F, EIF3J, EIF3L, EIF3M, EIF4EBP1, EIF4G2, EIF5B, ELAVL1, ELF2, ELOB, EMC10, EMC9, EMCN, ENG, ENO1, ENSA, ENTPD1, ENY2, EPN2, ERICH1, ERLEC1, EVA1B, FABP4, FABP5, FAM174C, FAM177A1, FAM3C, FAM50A, FAU, FBXW5, FERMT2, FKBP11, FKBP8, FLOT1, FN1, FNDC4, FRG1, FSCN1, FUNDC2, FUS, FXYD1, FXYD6, FZD4, GABARAPL2, GADD45B, GALNT1, GAMT, GAPDH, GARRE1, GASK1B, GATA3, GDF15, GDI2, GIPC1, GJA4, GLCE, GLRX3, GMFG, GNAI2, GNAS, GNG11, GNG5, GOLGA2, GPX4, GPX8, GRAMD1A, GRSF1, GSPT1, GSTM3, GSTO1, GTF2A2, GTF3A, GTF3C6, H1-10, H1-2, H2AC20, H2AJ, H2AZ1, H4C3, HEBP2, HERC2, HES1, HEY1, HHEX, HIKESHI, HMG20B, HMGB2, HMGB3, HMGN2, HMGN3, HNRNPA0, HNRNPA1, HNRNPA2B1, HNRNPAB, HNRNPK, HOXA9, HP1BP3, HPCAL1, HSP90AB1, HSPA5, HSPG2, IARS2, ICAM1, ID1, ID2, ID3, IDH2, IFI27L2, IFI44, IFI44L, IFIT1, IFITM1, IFITM2, IFITM3, IFNGR2, IFT20, IGFBP6, IGFBP7, IL32, IL33R, IL6ST, ILF2, IMP3, IPO11, IQGAP1, IRF2BP2, IRF7, ISG15, ITGA2, ITGA5, ITGAE, ITGB1, ITGB1BP1, ITGB4, JAGN1, JAK1, JTB, JUP, KHDRBS1, KLF2, KLF4, KLHDC3, KNOP1, KPNA2, KRT18, KRT8, KTN1, KXD1, LAMA4, LAP3, LARP1B, LARS1, LDHA, LEPROT, LIMA1, LIMD2, LMAN1, LMNA, LSM1, LSM3, LUC7L3, LUZP1, LXN, LYL1, MACF1, MACROD1, MAF1, MAFF, MAGED2, MALL, MANF, MAP1LC3B, MAP7D3, MAPK6, MARCKSL1, MCAM, MCRIP1, MDFI, MEF2C, METAP2, METTL9, MGP, MGST1, MICOS13, MIDN, MIF, MIMS2, MLEC, MLF2, MMRN1, MNAT1, MOSPD3, MPLKIP, MPST, MRFAP1, MRPL11, MRPL13, MRPL15, MRPL33, MRPL52, MRPS21, MRPS5, MRPS6, MS4A6A, MSMP, MSN, MT1E, MT1X, MT2A, MTCH1, MTLN, MTPN, MX1, MYADM, MYC, MYEF2, MYH10, MYL12A, MYL6B, NAA38, NACA, NAMPT, NARS1, NASP, NAXE, NCOA7, NDN, NDUFA1, NDUFA13, NDUFA2, NDUFA3, NDUFA6, NDUFAF2, NDUFB1, NDUFB2, NDUFB4, NDUFC1, NDUFS5, NDUFV2, NDUFV3, NENF, NES, NFE2L2, NFU1, NICOL1, NME2, NME4, NMT1, NMT2, NNMT, NOP53, NPDC1, NPM1, NPW, NQO1, NR2F2, NR2F6, NRN1, NRP2, NSA2, NSRP1, NUCB1, NUCLEOLIN, NUDCD2, NUDT14, NUDT3, NUDT8, NUTF2, OAS1, OAS3, OAZ1, OAZ2, OCIAD1, OLA1, OSBPL8, OST4, OSTC, PA2G4, PABPC1, PAK2, PALMD, PAWR, PCBP2, PCGF5, PCLAF, PCM1, PCNP, PDCD11, PDCD2, PDE4B, PDLIM2, PDXK, PDZD11, PET100, PFDN2, PFDN4, PFDN6, PFN1, PGAM1, PGF, PGLS, PGP, PHLDA1, PHLDA3, PIM3, PIN4, PKIG, PKN2, PLAC9, PLAUR, PLEKHA3, PLEKHJ1, PLK1, PLTP, PLXND1, PNP, PNPLA2, PNRC1, POLR1D, POLR2I, POLR2L, POMP, PPDPF, PPFIBP1, PPP1CC, PPP1R14B, PRKDC, PRP4K, PRPF6, PRRC2C, PRXL2A, PSAP, PSIP1, PSMA4, PSMD9, PSME1, PSMG2, PSMG4, PTGES3, PTMA, PTMS, PTPN1, PTPN12, PTPRE, PTTG1, PTTG1IP, PUM3, PWP1, PXMP2, PYURF, RAB11A, RAB11B, RAB18, RAB4A, RAC1, RACK1, RAI14, RALA, RALB, RALBP1, RAMP2, RAP1A, RBM25, RBM3, RBM39, RBP1, RCN2, RFC1, RGCC, RGS19, RGS3, RHEB, RHOBTB3, RHOC, RNASEK, RNF145, RNF213, RNF5, RNF7, RNPEP, ROMO1, RPGR, RRAS, RRBP1, RRP15, RRP36, RSPO3, RSRC2, RTF1, RTRAF, S100A10, S100A13, S100A16, S100A6, SARAF, SAT1, SDCBP, SDCCAG8, SDF4, SEC61G, SEC62, SELENOF, SELENOM, SELENOS, SELENOT, SELENOW, SERBP1, SERPINE1, SET, SF3A2, SF3B2, SH3BGRL, SH3BGRL3, SHFL, SHISA5, SHOC2, SIVA1, SKA2, SKIL, SLBP, SLC25A3, SLC25A33, SLC25A37, SLC25A39, SLC25A6, SLC38A2, SLC43A3, SLC4A7, SLC7A11, SLIRP, SMC4, SMIM10L1, SMIM12, SMIM30, SNCA, SNF8, SNRNP27, SNRPB2, SNRPC, SNRPD2, SNRPF, SNRPG, SNU13, SNX3, SON, SORBS2, SORBS3, SOX18, SOX4, SOX7, SPAG9, SPG21, SPHK1, SPOCD1, SPOCK1, SPSB1, SPTY2D1, SREK1IP1, SRGN, SRM, SRP19, SRP9, SRPX, SRPX2, SRRM1, SRRM2, SRSF1, SRSF3, SRSF9, SSBP1, SSBP4, SSR4, STAG2, STAU1, STC1, STK17A, STK25, STMN1, STRAP, STX2, SUB1, SUDS3, SUGT1, SUMO1, SUMO2, SUPT16H, SVBP, SVIP, SYAP1, SYCE1L, SYF2, SYNRG, TAF10, TAF11, TAF1D, TAF9, TAGLN, TARS1, TATDN1, TCEA1, TCEAL4, TCEAL9, TCF25, TCF4, TCIM, TDG, TGFB1, TGFBI, TGFBR3L, TGM2, THBS1, THRAP3, THY1, TIMM10, TIMM44, TIMM8B, TIMM9, TIMP1, TINAGL1, TJP1, TLN1, TMA16, TMA7, TMCO1, TMEM106C, TMEM165, TMEM203, TMEM243, TMEM248, TMEM256, TMEM258, TMEM70, TMSB10, TMSB4X, TNFRSF12A, TNIP1, TNRC6B, TOMM40, TOMM5, TOMM7, TOP2A, TPGS2, TPI1, TPR, TPRKB, TPT1, TRA2B, TRIAP1, TRIR, TSC22D4, TSPAN18, TSPAN5, TSR3, TSTD1, TUBA1A, TUBA1B, TUBB, TUBB4B, TUBB6, TXNDC17, TXNDC9, TXNL1, TXNL4A, TXNRD1, TXNRD2, TYMP, TZMP1, UBA52, UBE2D2, UBE2D3, UBE2E1, UBE2F, UBE2H, UBE2J1, UBE2L6, UBE2N, UBE2V2, UBL5, UBN1, UBTD1, UCHL1, UFC1, UFM1, UPF2, UPP1, UQCC2, UQCC5, UQCR10, UQCR11, UQCRB, UQCRFS1, UQCRQ, USP53, VASH1, VDAC2, VDAC3, VEPH1, VIM, VMA21, VMP1, VPS29, VPS4B, VPS51, VWF, WDR43, WDR70, WIPI2, WSB1, XPC, XRCC5, YAF2, YBX1, YTHDC1, YWHAH, YWHAQ, ZCCHC10, ZFP36L1, ZNF428, ZNF706, ZRANB2

Column: elife-81370.nxml--Cord_UP
Caption: are altered from in vivo (cord) to in vitro is shown in Table 2. **Table 3**  Concordant and discordant gene regulation in cord and flow conditionsGeneNECTIN1BIN1CAPRIN1FBXO22EFNB1AKR1B1GPSM2INTS13EYA3HMGCRARFGEF2DHX9LYARTRIM7NDUFB10HIST2H2BFZNF185NQO1PLCB3ELMOD1SAAL1SLC25A19CDC25BZC3H14SCDMIR100HGSCARB1MIR34AHGCNRIP1CCDC51
Genes (30): ACKR2, ACTG2, ADGRA2, CEBPD, CRISPLD2, CTNNA3, CXCL2, ELN, EMX2, FBLN2, GHDC, ID2, ID4, INMT, JUNB, KLF4, LMCD1, LMOD1, MMP28, MMRN2, MTURN, MYOCD, NTRK3, SORBS1, SPEG, ST6GALNAC5, SYNPO2, SYTL2, TEK, WFDC1

Column: elife-81370.nxml--Flow_DOWN
Genes (28): APLN, ASCC3, BAX, BUB3, CCNA2, CENPN, CSE1L, FANCI, FJX1, H3C12, INCENP, KPNB1, LSS, MAP4K4, MDM2, NCAPD2, NCAPG2, NSD2, PCCB, PCNA, RFWD3, RNPEP, RRM2, SLC25A5, SSU72, TK1, TOMM40, UBE2S

Column: elife-81370.nxml--Unnamed_6
Genes (28): CALCRL, CAMK1, CASKIN2, CBLN2, CFP, CHN1, CTSL, EPHB4, EPS15L1, IGFBP5, KCNN4, LPCAT4, MEF2A, MLKL, NHERF2, NTHL1, ORAI1, PALM, PPM1D, PSEN1, RBPMS, SH3BP2, SLC2A3, SP1, TNXB, VANGL1, WNK1, ZBTB11

Column: elife-81370.nxml--Unnamed_9
Genes (29): AAR2, AKT1, AMOTL2, APBA2, CCDC71, CHST7, COLEC12, COPA, CPAP, ELAVL1, FAM168B, FGFRL1, GAB2, GJA1, GPX4, ID3, KRT10, MAP1S, MBD2, MEX3D, NELFB, ORAI2, PAWR, PDE4B, PIM3, PYCR3, RBM12, TGFBRAP1, YKT6

Column: elife-81370.nxml--Cord_UP_and_Flow_UP
Genes (29): ANGPTL1, AQP1, CMKLR1, CRISPLD2, CTNNA3, DLL1, ELN, FBLN2, FGF18, GLIS3, HIPK3, IGFBP5, ITPR1, JPH4, KLF4, MMP24, MMRN2, NTN1, PARM1, PLCB4, PLPP3, PTPN13, RAMP3, SMOC2, SRL, ST8SIA6, STOM, TEK, TNXB

Column: elife-81370.nxml--Unnamed_5
Genes (28): ADAM9, AP1B1, ATAD2, CDCA4, CENPN, CENPO, CHAF1A, DDX52, DKK1, DLAT, DNAH11, DTYMK, FEN1, FJX1, H2AZ1, KCTD5, MAP4K4, MEX3A, NME4, PGF, RAB1B, RANGAP1, SEC61B, SPDL1, TOMM40, TUBB, UBE2N, USP31

Column: elife-81370.nxml--Unnamed_10
Genes (30): ADSS1, ARHGEF37, ARHGEF9, ARSG, BMP6, CCL2, CD83, CSRNP1, CXCL3, CYP27A1, DACT3, EGR1, FBXO32, GASK1B, GUCY1A2, HMCN2, IFT122, LIMCH1, MEFV, MLLT6, NUAK1, PAM, PDE1C, RHOB, SELENOP, SIRPB2, SORBS2, SYNGR2, TMEM184A, ZNF365

Column: elife-81370.nxml--Unnamed_15
Genes (28): AKR1B1, ARFGEF2, BIN1, CAPRIN1, CCDC51, CDC25B, CNRIP1, DHX9, EFNB1, ELMOD1, EYA3, FBXO22, GPSM2, H2BC18, HMGCR, INTS13, LYAR, NDUFB10, NECTIN1, NQO1, PLCB3, SAAL1, SCARB1, SCD, SLC25A19, TRIM7, ZC3H14, ZNF185

Column: elife-81370-supp2.xlsx-Sheet_1-Unnamed_0
Caption: Liquid chromatography–mass spectrometry (LC–MS) protein expression by participant and environmental level conditions (cord and culture)
Genes (2454): AAAS, AAK1, AASS, AATF, ABCA3, ABCB6, ABCB7, ABCC4, ABCD1, ABCD2, ABCD3, ABCD4, ABCE1, ABCF1, ABCF2, ABCG1, ABI3BP, ABR, ACAA1, ACAD8, ACAD9, ACADM, ACADS, ACAP2, ACAT1, ACBD3, ACBD5, ACE, ACKR3, ACLY, ACOT7, ACOT8, ACOT9, ACOX1, ACOX3, ACSF2, ACSF3, ACSL1, ACSL3, ACSL4, ACSL5, ACSL6, ACTN1, ACTN4, ADA, ADAM8, ADAM9, ADAR, ADCY4, ADCY6, ADD1, ADD2, ADGRG1, ADH5, ADIRF, ADK, ADNP, ADPGK, ADRM1, AFAP1, AFP, AGAP3, AGFG1, AGK, AGL, AGO2, AGO3, AGPS, AGRN, AGTRAP, AHCTF1, AHCY, AHSA1, AHSG, AHSP, AIF1L, AIFM1, AIMP1, AIMP2, AIP, AKAP8, AKAP9, AKR1C3, ALCAM, ALDH18A1, ALDH2, ALDOA, ALDOC, ALG1, ALG11, ALG12, ALG13, ALG2, ALG5, ALG6, ALG8, ALYREF, AMD1, AMFR, AMPD2, AMPH, ANAPC5, ANK1, ANK2, ANO10, ANO6, ANXA1, ANXA11, ANXA2, ANXA3, ANXA4, ANXA5, ANXA6, ANXA7, AOC3, AP1B1, AP1G1, AP1G2, AP1M1, AP1S1, AP1S2, AP2A1, AP2A2, AP2B1, AP2M1, AP2S1, AP3B1, AP3D1, AP3M1, AP3S1, APBB1, APBB2, APEH, APEX1, API5, APLP2, APMAP, APOA1, APOA4, APOB, APOBEC3H, APOC3, APOD, APOE, APOH, APOL2, APOM, APOO, AQR, ARAP3, ARCN1, ARF4, ARF5, ARF6, ARFGEF1, ARFGEF2, ARID2, ARL1, ARL15, ARL3, ARL6IP5, ARL8A, ARL8B, ARMC1, ARMC8, ARPC2, ARPC3, ARPC4, ARPC5, ARRB1, ARSA, ARSB, ASAH1, ASAP1, ASCC2, ASCC3, ASH2L, ASNS, ASPH, ASPN, ATAD1, ATAD2, ATG3, ATG7, ATG9A, ATOX1, ATP5ME, ATP5MG, ATP5PD, ATP5PF, ATP5PO, ATP6V0A1, ATP6V1D, ATP6V1F, ATP9A, ATRN, ATRX, ATXN10, ATXN2, AUP1, AURKB, AXL, B3GALT4, BABAM2, BACE2, BAD, BAG2, BAG3, BAG4, BAG5, BAG6, BAK1, BANF1, BASP1, BAX, BAZ1A, BAZ1B, BCAM, BCAP29, BCAP31, BCAR1, BCAS2, BCAT1, BCAT2, BCCIP, BCR, BET1, BET1L, BID, BIN1, BIN3, BIRC6, BLMH, BLOC1S1, BLVRB, BMP2K, BMPR2, BMS1, BMX, BNIP1, BOK, BOP1, BPI, BPNT1, BPNT2, BPTF, BRCC3, BRD3, BRD4, BRK1, BST1, BST2, BTAF1, BTF3, BUB3, BUD31, BZW1, BZW2, C12orf57, C1QBP, C2CD5, C6orf58, CAB39, CADM1, CADM3, CALB1, CALB2, CALD1, CALR, CALU, CAMP, CAND1, CANT1, CAP1, CAP2, CAPG, CAPZB, CARD6, CARM1, CASP4, CAV1, CAV2, CAVIN1, CAVIN2, CBL, CBR1, CBX1, CBX3, CBX5, CCAR1, CCAR2, CCDC6, CCM2, CCN1, CCN2, CCN6, CCNY, CCPG1, CCT6A, CD109, CD14, CD151, CD177, CD276, CD2AP, CD320, CD34, CD36, CD44, CD47, CD55, CD58, CD59, CD63, CD81, CD9, CD93, CD99, CDC16, CDC23, CDC27, CDC37, CDC40, CDC42, CDC42BPA, CDC42BPB, CDC42EP1, CDC42EP2, CDC5L, CDC73, CDH11, CDIPT, CDK1, CDK17, CDK9, CDS2, CDV3, CDYL, CDYL2, CEBPZ, CELF1, CELF2, CEMIP2, CENPU, CENPV, CEP55, CERS2, CETN2, CGAS, CGNL1, CHAF1A, CHCHD4, CHD1, CHD2, CHD3, CHD4, CHERP, CHID1, CHIT1, CHMP5, CHMP6, CHP1, CHPF2, CHTOP, CIAO1, CIAO2B, CIB1, CIRBP, CISD1, CISD2, CIZ1, CKAP4, CKAP5, CLCC1, CLCN3, CLCN7, CLDN1, CLIC1, CLIC2, CLIC3, CLIC4, CLIC6, CLINT1, CLK3, CLN5, CLN8, CLPB, CLPP, CLPX, CLSTN1, CLU, CMC1, CMC2, CNBP, CNDP2, CNMD, CNN1, CNN2, CNN3, CNNM3, CNOT1, CNOT2, CNOT3, CNOT7, CNOT9, CNPY3, CNPY4, COA6, COA7, COG5, COG6, COG7, COG8, COIL, COL4A5, COMP, COMT, COPA, COPB1, COPB2, COPE, COPG1, COPG2, COPS4, COPS5, COPS6, COPS7A, COPS7B, COPS8, COPZ1, COQ5, COQ6, COQ8B, COQ9, COTL1, COX11, COX15, COX20, COX5A, COX5B, CPNE1, CPNE2, CPNE3, CPNE5, CPNE8, CPSF1, CPSF2, CPSF3, CPSF4, CPSF6, CPSF7, CPT1A, CPT1C, CPT2, CREG1, CRIM1, CRIP2, CRK, CRKL, CROCC, CRTAP, CRYAA, CRYAB, CRYM, CSDE1, CSE1L, CSK, CSN2, CSN3, CSNK2B, CSRP1, CSTF1, CSTF2, CSTF3, CTBP1, CTBP2, CTR9, CTSA, CTSG, CUL1, CUL2, CUL3, CUL4A, CUL4B, CUL5, CUTA, CUX1, CWC15, CWC22, CWC27, CYB5A, CYB5B, CYCS, CYP21A2, DAAM1, DAB2, DAD1, DAG1, DAPK1, DAPK3, DBNL, DCAF7, DCAKD, DCD, DCLK1, DCN, DCP1A, DCPS, DCTN1, DCTN2, DCTN4, DCTN5, DCUN1D3, DCXR, DDAH1, DDAH2, DDB1, DDI2, DDOST, DDR2, DDX1, DDX10, DDX17, DDX18, DDX20, DDX21, DDX23, DDX24, DDX27, DDX28, DDX31, DDX3X, DDX3Y, DDX41, DDX42, DDX46, DDX47, DDX5, DDX50, DDX51, DDX52, DDX54, DDX56, DDX6, DDX60, DECR1, DECR2, DEGS1, DEK, DERA, DERL1, DESI2, DGAT1, DGKA, DGUOK, DHCR7, DHDH, DHRS1, DHRS4, DHRS7, DHRSX, DHX15, DHX16, DHX29, DHX30, DHX33, DHX36, DHX37, DHX38, DHX8, DHX9, DIDO1, DIS3, DKC1, DLD, DLG1, DLG2, DMD, DNAJC19, DNM1L, DNM2, DNMBP, DNMT1, DNPEP, DNPH1, DOCK1, DOCK4, DOCK6, DOCK7, DOCK9, DPM1, DPM3, DPP3, DPP4, DPP7, DRG1, DSC2, DSG2, DSG3, DTX3L, DUS3L, DUT, DYSF, EBNA1BP2, EBP, ECE1, ECH1, ECI1, ECI2, ECM1, ECPAS, ECSCR, ECSIT, EDC3, EDC4, EDEM2, EDEM3, EEA1, EED, EEF1B2, EEF1D, EEF1G, EEF2, EFEMP1, EFHD2, EFL1, EFR3A, EGR4, EHD1, EHD2, EHD3, EHD4, EHMT1, EHMT2, EI24, EIF2A, EIF3A, EIF3B, EIF3D, EIF3E, EIF3F, EIF3G, EIF3H, EIF3I, EIF3J, EIF3K, EIF3L, EIF3M, EIPR1, ELAVL1, ELMO1, ELMO2, ELOB, ELOC, ELP1, ELP2, EMC1, EMC10, EMC2, EMC3, EMC4, EMC6, EMC7, EMC8, EMC9, EMD, ENAH, ENPP4, ENY2, EOGT, EP400, EPB42, EPHA2, EPHB2, EPHB4, EPN1, EPN2, EPPK1, EPS15, ERAL1, ERAP1, ERAP2, ERBB2, ERCC2, ERG, ERH, ERI3, ERMAP, ERMP1, ERO1A, ERP29, ERP44, ESAM, ESM1, ESYT1, ESYT2, ETFA, ETFB, ETHE1, ETV6, EWSR1, EXD2, EXOC1, EXOC2, EXOC3, EXOC4, EXOC5, EXOC7, EXOC8, EXOG, EXT2, EXTL2, EZH2, F11R, F13A1, F13B, FABP5, FADS1, FADS2, FADS3, FAF2, FAHD1, FAM3C, FARP1, FAS, FASTKD4, FAT4, FBLL1, FBLN1, FBLN2, FBLN5, FBN1, FBN2, FBXO7, FCAR, FCF1, FCHO2, FCN1, FDPS, FDX1, FEN1, FERMT3, FGD5, FGF2, FHL1, FHL2, FHOD1, FIBP, FIS1, FKBP2, FKBP3, FKBP4, FKBP5, FKBP7, FKBP8, FKBP9, FLI1, FLII, FLNA, FLNB, FLNC, FLOT1, FLOT2, FLRT2, FMNL3, FMR1, FN1, FNTA, FRY, FRYL, FSCN1, FSD1, FSTL1, FTO, FUBP1, FUBP3, FUS, FUT8, FXN, FXR1, FXR2, FYCO1, FYN, FYTTD1, FZD4, G3BP1, G3BP2, G6PD, GAA, GABPA, GAK, GALK1, GALNS, GANAB, GAR1, GAS6, GATB, GATD1, GBA2, GBF1, GBP4, GCAT, GCC2, GCDH, GCN1, GCSH, GDE1, GDF15, GDPD1, GET1, GET4, GFAP, GFM1, GFOD1, GFPT1, GGH, GGT5, GHDC, GHITM, GID8, GIGYF2, GIPC1, GIT1, GIT2, GLCE, GLE1, GLIPR2, GLMP, GLOD4, GLRX3, GLRX5, GLYR1, GMDS, GMPPA, GMPPB, GMPR, GMPR2, GNA11, GNA13, GNA14, GNAI1, GNAI2, GNAI3, GNAO1, GNAQ, GNAS, GNAT1, GNB1, GNL1, GNL3, GNL3L, GNPAT, GNPTG, GNS, GOLM1, GOLM2, GOSR1, GP9, GPAA1, GPAM, GPAT4, GPD2, GPHN, GPM6A, GPX1, GPX3, GPX4, GPX8, GRB10, GRB2, GREM1, GRHPR, GRIK1, GRN, GRSF1, GRWD1, GSDMD, GSPT2, GSTK1, GSTM3, GSTO1, GSTP1, GSX1, GTF2I, GTPBP4, GULP1, GYS1, H1-0, H1-10, HACD3, HACL1, HACL2, HADHA, HADHB, HAGH, HAT1, HAX1, HBB, HBD, HBE1, HBM, HBZ, HCCS, HCFC1, HCLS1, HDAC1, HDAC2, HDAC3, HDGF, HDHD5, HEBP1, HEBP2, HEG1, HELZ, HERC2, HEXA, HEXB, HGS, HGSNAT, HHIP, HIBCH, HID1, HINT1, HINT2, HIP1, HIP1R, HIRA, HK1, HK2, HLA-DMA, HM13, HMCN1, HMGA1, HMGA2, HMGB2, HMGB3, HMGCL, HMOX1, HMOX2, HNRNPC, HNRNPD, HNRNPF, HNRNPK, HNRNPL, HNRNPM, HNRNPR, HNRNPU, HOOK3, HPRT1, HSBP1, HSD17B10, HSDL1, HSDL2, HSPA5, HSPA9, HSPB1, HTRA1, HTRA2, HUWE1, HVCN1, HYAL2, HYOU1, ICAM1, ICAM2, ICAM3, ICAM4, ICMT, IDE, IDH3A, IDH3B, IDI1, IFIT1, IFT20, IGF1R, IGF2, IGF2R, IGFBP2, IKBIP, IL33, IL3RA, ILF2, ILF3, ILK, IMP3, IMP4, IMPA1, IMPG1, IMPG2, INF2, INSR, INTS10, INTS13, INTS14, INTS7, INTS9, IPO11, IPO4, IPO5, IPO7, IPO9, ISCA2, ISCU, ISOC1, ISOC2, IST1, ISY1, ISYNA1, ITCH, ITIH1, ITIH2, ITIH3, ITM2B, ITPR1, ITPR2, ITPR3, ITPRID2, ITSN1, ITSN2, IVD, IVNS1ABP, JAG2, JAGN1, JAK1, JAM3, JCAD, JCHAIN, JMJD6, JUN, KANK1, KANK2, KANK3, KAT7, KDM1A, KDM5A, KDSR, KEAP1, KHSRP, KIF15, KIF1C, KIF23, KIF2A, KIF5B, KIFAP3, KPNB1, KRI1, KRR1, KRT7, KRT8, KTN1, KYAT3, LACTB, LAMA4, LAMA5, LAMB1, LAMB2, LAMB3, LAMC1, LAMC2, LAMP1, LAMP2, LARP1, LARP4, LARP7, LAS1L, LASP1, LBR, LCN2, LDAH, LDHA, LDHB, LDLR, LEMD2, LEMD3, LENG8, LEPR, LETM1, LGMN, LIMA1, LIMS1, LIN7A, LIN7C, LMAN1, LMAN2, LMCD1, LMF2, LMNA, LMNB1, LMNB2, LMO7, LONP2, LOXL2, LPP, LRCH3, LRCH4, LRIF1, LRIG1, LRP1, LRP10, LRP8, LRRC1, LRWD1, LSAMP, LSM12, LSM2, LSM4, LSM8, LTBP2, LTBP3, LTBP4, LTC4S, LUC7L, LUM, LUZP1, LXN, LY75, LYAR, LYN, LYRM7, LYST, MACF1, MAGT1, MAK16, MANF, MAP1A, MAP1B, MAP1S, MAP2, MAP3K20, MAP4, MAP6, MASP1, MAT2B, MATN2, MATR3, MAU2, MAVS, MBD2, MBD3, MBOAT7, MCAM, MCAT, MCCC1, MCCC2, MCFD2, MCM2, MCM3, MCM3AP, MCM4, MCM5, MCM6, MCM7, MCMBP, MCTP1, MCTS1, MCU, MCUB, MDN1, MECP2, MECR, MED1, MED10, MED12, MED14, MED15, MED17, MED22, MED23, MED24, MED30, MED4, MEGF6, MEMO1, MEPCE, MESD, MEST, MET, MFAP1, MFAP2, MFAP4, MFF, MFGE8, MFN1, MFN2, MGA, MGARP, MGAT1, MGAT2, MGLL, MGME1, MGP, MGRN1, MGST1, MGST2, MGST3, MIA3, MIB1, MICOS13, MICU1, MICU2, MIEN1, MIER1, MIPEP, MKLN1, MLEC, MLLT1, MLLT11, MLST8, MMAB, MMGT1, MMP1, MMP14, MMP2, MMP8, MMP9, MMRN1, MMRN2, MMS19, MNDA, MOGS, MORC2, MORC3, MOV10, MPC2, MPHOSPH10, MPP7, MPRIP, MPZL1, MPZL2, MRC1, MRC2, MRE11, MRGBP, MRM3, MRPL58, MRS2, MRTO4, MSH2, MSH6, MSI2, MSMO1, MT-CO1, MT-CO2, MT-CYB, MTA1, MTA2, MTA3, MTAP, MTARC2, MTCH1, MTCH2, MTDH, MTOR, MTPAP, MTPN, MTX1, MTX2, MVP, MX1, MXRA7, MYADM, MYCBP, MYCT1, MYDGF, MYEF2, MYH10, MYH11, MYH14, MYH9, MYL4, MYL6, MYL6B, MYL9, MYO19, MYO1B, MYO1C, MYO1D, MYO1E, MYO1G, MYO5A, MYO5C, MYO6, MYO9B, MYOF, MYRIP, NAA10, NAA15, NAA50, NAAA, NACC1, NAGK, NAGPA, NAMPT, NAPSA, NASP, NAT10, NAT14, NBAS, NCAM1, NCBP1, NCBP2, NCBP3, NCDN, NCEH1, NCKAP1, NCLN, NCOA5, NCOR1, NCS1, NDC1, NDRG1, NDRG2, NDRG3, NDRG4, NDUFAF1, NECTIN2, NEDD4, NEFH, NEFL, NEFM, NEGR1, NEK7, NELFB, NENF, NEURL1, NEXN, NFASC, NFIB, NFIC, NFKB1, NFKB2, NFS1, NFU1, NFXL1, NFYC, NGDN, NHP2, NIBAN1, NID1, NID2, NIP7, NIPBL, NIT2, NKRF, NKTR, NLE1, NLRX1, NME1, NME7, NMT1, NNMT, NOA1, NOC2L, NOC3L, NOC4L, NOL10, NOL11, NOL6, NOL7, NOL9, NOLC1, NOMO1, NONO, NOP10, NOP14, NOP16, NOP2, NOP56, NOP58, NOS1, NOS3, NOSIP, NOVA2, NPC1, NPC2, NPLOC4, NPM1, NPM3, NPR1, NPR2, NPTN, NQO1, NR3C1, NRBP1, NRCAM, NRM, NRP1, NRP2, NSA2, NSD2, NSDHL, NSF, NSMCE3, NSMCE4A, NSUN2, NSUN4, NT5C3A, NTPCR, NUCB1, NUCB2, NUDC, NUDT21, NUDT4, NUDT5, NUF2, NUFIP2, NUMA1, NUMB, NUP35, NUP37, NUP42, NUP43, NUP50, NUP54, NUP58, NUP62, NUP85, NUP88, NUP93, NUP98, NUTF2, NVL, NXF1, NXT1, OARD1, OAS2, OAT, ODR4, OGA, OGFR, OGT, OLA1, OLFM4, OLR1, OPA1, OPA3, OPTN, ORC2, ORM1, OS9, OSBP, OSTF1, OSTM1, OTC, OTUB1, OXA1L, OXR1, OXSM, OXSR1, P2RX4, P3H1, P3H3, P3H4, P4HA1, P4HA2, P4HA3, P4HB, PA2G4, PABPC1, PABPC4, PABPN1, PACS1, PADI2, PADI4, PAF1, PAFAH1B1, PAIP1, PAK2, PALLD, PALM, PALM2AKAP2, PALMD, PALS1, PAM16, PANK4, PANX1, PARK7, PARP1, PARP4, PARP9, PARVA, PAWR, PBDC1, PBRM1, PCBP1, PCBP2, PCBP3, PCCA, PCCB, PCDH1, PCID2, PCM1, PCNA, PCNT, PDCD11, PDCD4, PDCD5, PDCD6, PDE12, PDE3A, PDE6A, PDIA3, PDIA4, PDIA5, PDIA6, PDK1, PDP1, PDPR, PDS5A, PDS5B, PDZD8, PEA15, PEAK1, PEAR1, PEBP1, PECAM1, PEF1, PELP1, PEPD, PEX13, PEX14, PEX3, PFDN2, PFDN4, PFDN5, PFDN6, PGAM1, PGAM5, PGK1, PGM1, PGM2, PGM3, PGM5, PGP, PGS1, PHB1, PHB2, PHC2, PHF10, PHF14, PHF2, PHF5A, PHGDH, PHIP, PHRF1, PI4KA, PIBF1, PIGG, PIGK, PIGN, PIGS, PIGT, PIGU, PIMREG, PIN1, PIN4, PIR, PISD, PKD2, PKN1, PKN2, PKP1, PKP4, PLAT, PLAUR, PLCB1, PLCB3, PLCB4, PLCD3, PLCG1, PLCG2, PLD1, PLD2, PLD3, PLEC, PLIN2, PLIN3, PLK1, PLOD1, PLOD2, PLOD3, PLPBP, PLPP3, PLRG1, PLS1, PLTP, PLVAP, PML, PMPCB, PMVK, PNKD, PNMA2, PNO1, PNPT1, PODXL, POFUT4, POGLUT2, POGZ, POLDIP3, POLR1C, POLR2A, POLR2B, POLR2C, POLR2D, POLR2G, POLR2I, POLR2L, PON2, POP1, POSTN, PPBP, PPIA, PPIB, PPIC, PPIE, PPIF, PPIG, PPIH, PPIL1, PPIL3, PPM1A, PPM1F, PPM1G, PPME1, PPOX, PPP1CA, PPP1CB, PPP1R12A, PPP1R13L, PPP1R3A, PPP4C, PPP4R1, PPP5C, PPP6R1, PPT1, PRAF2, PRC1, PRDX1, PRDX2, PRDX3, PRDX4, PRDX5, PRDX6, PREB, PRELP, PREP, PREX2, PRG2, PRG3, PRG4, PRKDC, PRKRA, PRMT1, PROCR, PROS1, PRPF19, PRPF3, PRPF31, PRPS1, PRR14, PRRC1, PRTN3, PSIP1, PSMD1, PSMD2, PSMD3, PSMD4, PSMD5, PSMD6, PSMD7, PSMD8, PSMD9, PSME1, PSME2, PSME3, PSMF1, PSPC1, PTBP1, PTBP2, PTBP3, PTCD3, PTGES2, PTGFRN, PTGIS, PTGR1, PTGR3, PTH, PTH2, PTK2, PTK2B, PTK7, PTMA, PTPA, PTPRA, PTPRB, PTPRC, PTPRF, PTPRJ, PTPRM, PTTG1, PTX3, PUF60, PUM1, PUM2, PUM3, PURA, PURB, PVR, PWP1, PXDN, PYCR2, PYGB, PYGL, QDPR, QKI, QPCT, QPCTL, QSOX1, QSOX2, RAB10, RAB12, RAB13, RAB14, RAB18, RAB1A, RAB1B, RAB21, RAB23, RAB24, RAB29, RAB2A, RAB2B, RAB30, RAB31, RAB32, RAB34, RAB35, RAB3A, RAB3B, RAB3C, RAB3D, RAB43, RAB4A, RAB4B, RAB5A, RAB5B, RAB5C, RAB6A, RAB6B, RAB6C, RAB7A, RAB8A, RAB8B, RAB9A, RABL3, RABL6, RAC1, RAC2, RACK1, RAD21, RAD50, RAI14, RALA, RALB, RALY, RAMP2, RAN, RAP1A, RAP1GDS1, RAP2A, RAP2B, RAP2C, RAPH1, RASA3, RASIP1, RBBP4, RBBP5, RBBP7, RBM10, RBM12, RBM14, RBM15, RBM17, RBM19, RBM22, RBM25, RBM26, RBM28, RBM3, RBM39, RBM4, RBM42, RBM6, RBM7, RBM8A, RBMS1, RBMS2, RBMX, RBP2, RBPMS, RCC1, RCC2, RCE1, RCL1, RCN1, RCN2, RCN3, RCOR1, RDH10, RDH11, RDH13, RDH14, RECK, REEP4, REEP5, RELL1, REPS1, RER1, RETN, RFC1, RFC2, RFC3, RFC4, RFC5, RFTN1, RFX1, RGS11, RGS19, RHAG, RHOB, RHOG, RHOJ, RHOT1, RHOT2, RIC8A, RIDA, RIF1, RING1, RINT1, RIOX1, RLBP1, RMDN3, RMND1, RNF5, RNPS1, RO60, ROBO4, ROCK2, RP2, RPA1, RPE65, RPF1, RPF2, RPIA, RPL14, RPN1, RPN2, RPP30, RPP40, RPRD2, RPTOR, RRAGC, RRAS, RRAS2, RRBP1, RRM1, RRP1, RRP12, RRP15, RRP1B, RRP36, RRP7A, RRP8, RRS1, RSF1, RSL24D1, RSU1, RTCA, RTCB, RTN1, RTN2, RTN3, RTN4, RUFY1, RUFY3, S100B, S100P, S1PR1, SACM1L, SACS, SAE1, SAFB, SAFB2, SAMM50, SAP18, SAR1A, SAR1B, SARAF, SART3, SBDS, SCAP, SCARF1, SCFD1, SCFD2, SCN2A, SCO1, SCO2, SCP2, SCPEP1, SCRIB, SCRN1, SCYL1, SCYL2, SDF2, SDHA, SDHB, SEC13, SEC62, SEC63, SELENOF, SELENOI, SELENON, SELENOS, SELENOT, SEPTIN4, SEPTIN5, SEPTIN6, SEPTIN7, SEPTIN8, SEPTIN9, SERPINA1, SERPINE1, SERPINF1, SERPINF2, SETD3, SF3A1, SF3A2, SF3A3, SF3B1, SF3B2, SF3B3, SF3B4, SF3B5, SF3B6, SFPQ, SFRP2, SFXN1, SFXN2, SFXN3, SGCD, SGPL1, SGTA, SHBG, SHC1, SIAE, SIDT2, SIL1, SIN3A, SIRPA, SKIC2, SKIC3, SKIC8, SKP1, SLC14A1, SLC1A4, SLC25A10, SLC25A15, SLC25A32, SLC25A6, SLC26A3, SLC30A1, SLC30A5, SLC30A7, SLC30A9, SLC31A2, SLC33A1, SLC37A4, SLC44A1, SLC44A2, SLC61A1, SLC9D1, SLFN5, SLIRP, SLK, SLMAP, SLTM, SMARCB1, SMC1A, SMC2, SMC3, SMC4, SMC5, SMC6, SMG8, SMNDC1, SMPD1, SMTN, SMU1, SNAP91, SND1, SNRPA, SNRPD1, SNRPD2, SNRPD3, SNTB2, SNW1, SNX1, SNX14, SNX17, SNX18, SNX2, SNX25, SNX27, SNX3, SNX5, SNX6, SNX9, SOAT1, SON, SORBS3, SP100, SPAG1, SPAG9, SPART, SPCS1, SPCS2, SPCS3, SPG21, SPG7, SPNS1, SPOP, SPP2, SPRY4, SPTA1, SPTBN1, SREK1, SRGN, SRP14, SRP54, SRP68, SRP72, SRPK1, SRPK2, SRPRA, SRPRB, SRPX2, SRRM1, SRRM2, SRRT, SRSF1, SRSF3, SRSF4, SRSF5, SRSF6, SRSF7, SRSF9, SSBP1, SSRP1, ST6GAL1, ST7, STAB1, STAG1, STAG2, STAM, STAM2, STAT1, STAT2, STAT3, STAT6, STAU1, STAU2, STIM1, STIM2, STING1, STIP1, STK25, STK38, STK4, STMN1, STOM, STRAP, STRBP, STRN, STRN3, STRN4, STT3A, STT3B, STUB1, STX10, STX11, STX12, STX18, STX2, STX4, STX5, STX6, STX7, STX8, SUGP2, SULF1, SULF2, SULT1B1, SULT1E1, SULT4A1, SUMF1, SUMF2, SUMO1, SUN1, SUN2, SUOX, SUPT4H1, SUPT5H, SUPT6H, SUPV3L1, SURF1, SURF4, SURF6, SUZ12, SVIL, SYAP1, SYK, SYMPK, SYNC, SYNE1, SYNE2, SYNE3, SYNJ1, SYNM, SYNPO, SYPL1, SYT15, SYTL4, SYVN1, TAB1, TACC1, TACO1, TAF15, TAF4, TAF6, TAMM41, TANC1, TAP1, TAP2, TAPBP, TASOR, TBCB, TBK1, TBL2, TBL3, TBXAS1, TCF25, TECR, TEK, TES, TEX10, TEX2, TFAM, TFB2M, TFCP2, TFG, TFPI, TFPI2, TFRC, TGFB1, TGFB2, TGM1, TGM2, THBS3, THEM4, THEM6, THOC1, THOC2, THOC3, THOC5, THOC6, THOC7, THRB, THY1, TIA1, TIAL1, TIE1, TIGAR, TIMM10, TIMM13, TIMM21, TIMM22, TIMM44, TIMM50, TIMM8B, TIMM9, TIMP1, TIMP2, TIMP3, TIPRL, TJP2, TKFC, TKT, TLN1, TLN2, TMCC1, TMCC2, TMCC3, TMCO1, TMED1, TMED2, TMED3, TMED4, TMED5, TMED9, TMEM259, TMF1, TMLHE, TMOD1, TMOD3, TMPPE, TMTC1, TMTC3, TMUB1, TMX1, TMX2, TMX3, TMX4, TNPO1, TNPO2, TNPO3, TNS2, TNS3, TOE1, TOM1, TOMM20, TOMM22, TOMM34, TOMM40, TOP1, TOP2B, TOR1A, TOR1B, TOR2A, TOR3A, TOR4A, TOX4, TPBG, TPCN1, TPD52L2, TPM1, TPM2, TPM3, TPM4, TPP1, TPP2, TPR, TPRG1L, TPST2, TPT1, TRA2A, TRA2B, TRABD, TRAM1, TRAM2, TRAP1, TRAPPC14, TRIM2, TRIM28, TRIM4, TRIO, TRIOBP, TRIP10, TRIP12, TRIP6, TRMU, TRNT1, TRPV2, TRRAP, TRUB2, TSFM, TSN, TSNAX, TSR1, TTC1, TTC13, TTC17, TTC19, TTC28, TTC7B, TTYH3, TUFM, TWF1, TWF2, TWSG1, TXLNA, TXNIP, TXNL1, TXNRD1, TXNRD2, TYK2, TYRP1, U2AF1, U2AF2, U2SURP, UACA, UAP1, UBA1, UBA3, UBA5, UBA6, UBAC1, UBAC2, UBAP1, UBAP2, UBE2H, UBE2I, UBE2K, UBE2M, UBE2N, UBE2O, UBE3C, UBE4A, UBL5, UBQLN2, UBR4, UBR5, UBTD1, UBTF, UBXN4, UBXN6, UCHL1, UCHL3, UCHL5, UFD1, UFL1, UFM1, UFSP2, UGDH, UHRF1, UHRF2, UMPS, UNG, UPF1, UPK1B, UQCC1, UQCC2, UQCR10, UQCRB, UQCRC1, UQCRC2, UQCRH, UQCRQ, URB2, USE1, USO1, USP9X, UTP11, UTP15, UTP18, UTP20, UTP3, UTP4, UTP6, UXS1, VAC14, VAMP4, VAMP5, VAMP7, VAMP8, VAPA, VAPB, VASP, VAT1, VAT1L, VBP1, VCAM1, VCAN, VDAC1, VDAC2, VDAC3, VMP1, VNN1, VNN2, VPS11, VPS18, VPS26C, VPS28, VPS29, VPS35, VPS39, VPS41, VPS45, VPS4B, VPS52, VRK2, VSX2, VTA1, VTI1A, VTI1B, VWA8, VWF, WASF2, WASF3, WBP11, WBP2, WDFY1, WDR1, WDR11, WDR12, WDR18, WDR26, WDR3, WDR33, WDR36, WDR37, WDR43, WDR44, WDR46, WDR47, WDR5, WDR6, WDR70, WDR74, WDR75, WDR77, WDR82, WFS1, WLS, WNK1, WWP2, WWTR1, XAB2, XPO1, XPO5, XPO7, XPOT, XRCC5, XRCC6, XRN1, XRN2, XYLT2, YAP1, YIF1A, YIF1B, YIPF3, YIPF4, YIPF5, YKT6, YLPM1, YPEL5, ZC3HC1, ZFPL1, ZFR, ZMPSTE24, ZMYM2, ZMYM3, ZNF22, ZW10, ZYX, ZZEF1
